Gene lists read by software from the paper's tables and supplementary files (Rummagene). Names were converted to human gene symbols, whatever the organism studied; row order is not kept.

Genes (18): VSIR, CD40, IDO1, PDCD1, TIGIT, CD276, TNFRSF9, ICOS, BTLA, CD70, PVRIG, CD274, CTLA4, CD27, LAG3, TNFRSF4, HAVCR2, TNFRSF18
Column: KONI_10_1929724.nxml--Genes
Caption: (continuous values) between IBC and non-IBC samples (p ≤ 0.05, Student’s t-test; Figure 4b, **Table 3**)  mRNA expression of 18 actionable immune genes in IBC versus non-IBCNBTLACD274CD276HAVCR2TIGITTNFRSF18VSIRCD27CD40CD70CTLA4ICOSIDO1LAG3PDCD1TNFRSF4TNFRSF9PVRIG

Paper: PMC8158040
